Source: Rummagene, which extracts columns of genes from supplementary tables. Genes are given as human symbols even where the study used another organism, and not in the table's order.

Genes (483): DST, PI4KB, PLPP3, GNA13, KLHL7, HINFP, GNAS, GORASP1, PYGO2, GTF3C3, SH2D3C, ETV3, ESYT2, LSM14A, INO80, SGCD, SIPA1L2, TPM3, GTF2H2, MDM2, DDX21, ZFAND6, LIN7C, PTPN4, SNX27, PARP1, TBC1D13, XPO7, ELAVL1, SF3B1, TMEM106B, MAP1S, PPP6R3, NIPSNAP1, TBL1XR1, ZKSCAN1, BET1L, GLYR1, INTU, UTRN, FZR1, FPGS, UACA, CD99, EPC1, OXR1, HIPK3, TRPC4AP, CRTC2, YTHDF1, MFSD2A, DSCAM, FAM117A, TIPE1, IP6K1, PHAX, MAZ, TLR10, BRD7, DPY19L4, FASN, TNFSF10, OIP5, WNT2B, EIF3L, SPRED3, ELMO1, KCNN4, SMARCC2, INTS3, ZNF563, ANKS1B, SLC1A5, SYF2, TOP2B, MSL2, ATP1B3, PLEKHB2, PCDHGB5, SLC43A2, NSD1, HUWE1, S1PR3, DNPEP, CCS, TTC38, TM7SF3, GAB1, HERC1, DGLUCY, RAPGEF1, LIMS1, PCDHGA6, NUCB1, ATP11A, FMNL2, PDCD5, ERCC4, TMEM117, IPCEF1, CCNE2, RNPEPL1, COX19, SYMPK, TPR, HIPK2, CCDC117, ZC3H7B, RGS10, IGSF9B, SRP72, ITGAL, RBM39, PHF14, SNRNP200, ESR1, MARK2, CSNK2B, UBAP1, RESF1, CLSTN3, VPS8, PCDHGA12, HEATR5A, SLC60A2, TMEM185B, FGL2, MASTL, FKTN, SMIM13, EPS15, CSNK1G1, ADAM10, H2AC8, MED29, CEP43, ZNF341, EPB41L2, PCDHGC4, COMMD2, KLHL21, RNF14, TBCE, SAR1A, C11orf98, KAT6B, FRS2, MYO1B, USP31, CYFIP1, FAT3, MEF2C, HYAL2, SPTBN1, SAMTOR, CHD8, ARHGAP44, HM13, FLNB, CSRNP2, NDRG3, MRTO4, ZAN, PCDHGA11, GMPS, LAP3, DIS3L, YWHAH, TNFRSF21, ARHGAP26, NFAT5, RSPRY1, NSMCE4A, DARS2, ADNP, POLR1A, CSMD1, IGF2R, DENND4A, SPEN, NBL1, TMEM97, CENPM, UBQLN1, ERBIN, NSD3, L1CAM, MDM4, CAV2, PATZ1, FAM135A, POU2F2, GRIK3, PPIG, DMD, SLC16A6, CEACAM5, TRIM32, SIRAL2, MDN1, SLC25A33, ARL4A, CSRP1, MT-CO2, APBA1, SF3B3, PPTC7, GPRIN3, ZBTB4, PCDHGB6, ATG13, ZNF551, SNX16, KCNK3, SGK1, RRP36, NFIA, PCDHGA7, ANO4, CPE, ENSA, GRIN2B, PEX19, IL7R, RUSC1, RAB10, PDE7A, SLC22A12, RAB11FIP4, CNNM2, CIAO1, RDH10, GON4L, SLC35F5, GCH1, UNC45A, SND1, KIF21A, IRF2BP2, CSE1L, PCDHGB7, DDX24, AP1G2, PTPN1, SYTL5, CBL, HNRNPC, SAMD9, PHF5A, WDHD1, PCDHGA10, PCDHGA1, TTL, C1orf174, PTEN, SYNRG, NRIP1, RRP7A, PELI3, RSF1, CCDC92, HACD4, DTL, SEMA6B, PCDHGB4, RAB17, RAB5A, AKAP10, ZBTB46, SEMA7A, EIF3F, ENTPD6, C3, DLD, ZBTB34, MBD5, SSR3, RBM33, DGKE, ELL2, HECW1, HSBP1, USP4, CENPQ, RNF149, SPATS2L, EPHA7, MRPS16, SEPTIN11, H2BC12, PACS1, CHERP, FAM162A, KREMEN1, NME1-NME2, ANXA2, DTNA, ZBTB44, ARID2, NCOA3, PTGFRN, GLCCI1, NDC80, LMTK2, TIGD2, CFAP298, TRUB2, GDF15, ATXN7L1, SEC24D, VEZT, CBX5, FLNC, PCDHGA5, SLC33A1, RAD23A, CRTAP, RACK1, PCDHGC3, B4GALT1, EEF2, KIAA1549L, VAV2, ZFAND3, DNAJC18, NME2, DCTN5, ZFP36L1, ATP2B4, RPS3, MVK, RDH13, ANKRD17, NOP53, SRCAP, ZMYM4, WAPL, ZNF573, PCDHGA8, PCDHGA3, LMBRD1, ALDH5A1, ZFP91, P3H2, USP38, MBNL1, CEPT1, PTPN13, TIAL1, STK10, STAT3, DAZAP1, CDK16, LRRC75A, AP1G1, MTO1, ENTPD4, UBE2Q1, ERH, FBXO48, TIPARP, BIRC6, DHX15, DUXA, SUPT6H, CHAF1A, MMS22L, SMARCC1, RPL13, LAT2, WASF3, JADE1, GAS7, KPNA3, SF3B2, LRRC58, LLGL2, PNISR, TUBD1, SETD5, DGKH, IMMT, DNAL1, MICALL1, CCND2, PCDHGC5, TACC2, TONSL, ARHGDIB, UHRF2, VASH2, FBXO33, PCDHGB2, PCDHGA9, CD46, GATA3, TRPS1, ADAP2, AKR7A2, MARCHF7, SLC9A6, PCDHGA4, SNX1, TBC1D9B, SRM, RAF1, COL12A1, STAT5B, TANC1, PICALM, ICA1L, KIF3A, SIK2, KRT222, ANGEL2, TADA3, SYK, SLC30A9, PIM1, BCL11A, PPP2R5E, MACC1, PPIL4, PIM3, NNT, ZNF639, RNF208, HNRNPUL1, SYT1, ILRUN, SLC25A37, TJP1, PCDHGA2, ANXA6, U2SURP, WNK1, XPO1, HDLBP, PCDHGB3, ZNF417, ASH1L, PGM1, CLPX, ERMAP, CADM2, RTRAF, TIFA, PCDHGB1, KDM4A, RHBDF2, KLF6, SDHAF4, STPG1, FOLR2, PEX5L, CREG1, CAPZA2, PPP1R12A, CCDC14, MLEC, HMGA2, P2RY1, ECI1, ZBTB20, CAPRIN1, BAIAP3, PPP1R12B, KIF1B, AKAP1, FEM1A, MCTS1, SF3A3, SESN1, ERBB2, HBP1, PRMT2IP, SERINC3, C1RL, PROSER2, ZNF454, MRPL17, CEP170, USP27X
Column: 41416_2026_3521_MOESM2_ESM.xlsx-hsa-miR-365a-5p-Gen

Genes (494): ITCH, SYNE1, EGLN1, CHMP3, C4orf46, ARL6IP5, C8orf76, CEBPB, UBE2D2, ZZZ3, PDHB, CIDEB, PROSER1, CHD2, LARP1, NUP155, GCLM, FOS, DR1, CCNI, GIMAP4, LCOR, UTP4, MAD2L1, SEC31A, UBE2E1, STAG2, ANXA4, UEVLD, KLK8, VTA1, EIF4A1, ASH1L, LRRC8A, MT-CO3, PRRC2C, MTO1, ZNF557, CTDSPL2, RPL15, ANKRD12, GTF2A2, ZNF420, CAST, ZFP36L2, MDH1, FEM1C, HNRNPA2B1, ZNF227, PPP1CC, STAU1, CSNK2A2, MACC1, ALG10B, ZNF652, ZNF292, PTAR1, FYCO1, ZNF124, SRI, TOB1, TCF4, SMAD5, PIKFYVE, KIF18A, OR4A15, UPF2, RPRD2, UBR5, VKORC1, CHD7, IL6ST, TOPBP1, DENND6A, TRUB1, HTR7, HNRNPF, SPTBN1, RGL1, RABGEF1, CEP162, EIF5, GIGYF2, RAB18, RC3H2, THAP5, GPATCH11, GPATCH8, VAPB, TNPO1, MSH3, CLOCK, RORA, GRM5, UBA2, SYT3, SEPHS1, ARHGEF9, BCL2, ZBTB7A, TET2, FAM169A, SATB1, XRCC5, KPNA4, PPP2CB, ZCCHC12, NFIA, MCL1, DDX24, CHD1, ZNF714, C5orf24, LMAN1, CCND2, NEMP1, NCKAP1, ZNF644, BTG2, ANKRA2, OAS3, AVL9, ATP2B1, CTC1, ZUP1, STRN, GAB1, NPTN, PPP1CB, SRPK1, NEO1, TMPO, MIER3, ZFHX4, AP3M2, ETNK1, PIK3R4, RREB1, MBNL1, ASF1A, MALT1, DYRK1A, ACO2, SAR1A, PPHLN1, CPT1C, PPM1K, U2SURP, PSMG2, RAB36, KDM2A, NCOA1, BRIX1, CKS2, MT-ND3, MED8, TAOK1, H1-0, CDKN3, ATXN7L3B, PGBD1, LMNB2, VAMP3, CFTR, CDV3, SAV1, PTPRD, FOXC1, PIP4K2B, YWHAQ, VHL, KLHL15, NME1, CAPZA1, TP53, POU2F1, ZNF551, ACAP2, ALKBH4, FBXO8, SYAP1, CAPZA2, CRYBG1, DNAJA2, TMTC3, GPR174, PHF12, EDRF1, RAP2A, TPD52, DYNLL2, ZKSCAN1, RBFOX2, MT-ND4, HIBCH, ZNF484, PYGO1, TNRC6B, ZFP1, PRKAR1A, TMBIM4, SUGT1, BCL9, PAN3, MT-CO1, TMEM164, ZCCHC8, LIN7A, PCNA, RBM12, TOR3A, NCAM2, RAP2C, RB1CC1, ENO2, ZNF12, EIF2AK4, PARP16, NIPBL, RSPRY1, ZNF763, FNDC3A, HUWE1, ZNF480, MLLT3, ATL1, ZBED4, SLAIN1, MPP2, MOSMO, MTA3, ZNF462, MDM2, UBE2V2, MAP3K5, PEAK1, RHEBL1, SHOX2, DNAH3, DCAF13, PPP1R12A, YTHDF3, ALG13, DENND4C, WDR74, UBE3A, CBX3, TCERG1, PRKCB, CNOT4, YWHAE, WDR59, IQSEC2, KMT5B, CREBL2, SCAMP1, RBL1, SNX19, CREBRF, MED4, USP10, KMT2D, SPCS3, MARF1, PCBP2, SAMD9L, TLN2, SIRT1, NOL7, KREMEN1, BZW1, BAX, RPL35, NR1D2, FRMD4B, MAT2B, NUFIP2, CPEB4, STARD3NL, FOXN2, AGO2, LZIC, GLS2, WRN, NAB1, EPM2AIP1, CRADD, LAMP2, ZBED6, SLC44A1, TXNRD1, LINS1, HS2ST1, NFIB, ZMYM3, TEAD1, ARPC2, FREM2, GOLGA1, KPNA1, AP1G1, ZC3HAV1L, ILF3, CDK6, ZNF253, TUBA1B, PIK3C2B, ALDH9A1, BRI3BP, ZNF623, ASCC3, GSK3B, NDUFA8, PLPP3, ENY2, SERTAD2, ZNF502, RTKN2, ANXA1, RASA1, TAB2, PSMA1, AKAP13, SPRED2, TRIP12, MATCAP2, POLL, ISOC1, LNPEP, KHDC4, PSIP1, USP48, SEL1L, ZBTB21, DERPC, PLAG1, FOXP2, CCNE2, TAPBP, CHTF8, CISD2, ZNF85, GIT1, SLC38A2, BRD8, SLC20A1, INSIG1, CDK1, SKIL, CACNA2D3, FAM161A, IQSEC1, KIF2C, ANKRD17, FEM1B, XRCC4, AXIN2, NET1, UBE2R2, LSM14A, HMCES, CLCN5, TP53INP1, VPS39, SPRED1, RAB8A, STYX, WEE1, PURB, ISCA1, ADRB1, MBLAC2, PLAGL2, MARCHF6, ZNF431, EEF1G, SPECC1L, FAM8A1, LIG4, ADAM10, KLHL36, MTF2, RPS21, PIM1, PSMB7, CASP7, MACF1, G3BP2, STX16, MT-ND2, MIF, GRPR, AR, MAP3K2, LSM11, ZNF260, SDHB, ZNF780B, CNOT8, FCHO2, MAP4, SLIT2, AFF1, CALM2, VPS53, MAP4K3, RAB10, NIPAL1, CPSF2, ADCY9, ZBTB7B, ZNF507, GTPBP1, RASGEF1A, ATP5F1B, AKR7A2, GNAI2, NOTCH2, FAM135A, ZBTB41, ZFP69, ZNF254, VGLL4, PCBP1, SS18, FCF1, CDC73, RRP8, LAMTOR3, CLTC, BUB3, OGT, CDC42SE2, ATP6V0E1, MT-ND5, RAB7A, BBX, TRDMT1, IKZF1, RRM2B, MRPS16, ZNF146, BPTF, HECTD1, ATXN1L, DHX15, MYEF2, WWTR1, WNK1, PHLPP1, CD274, ADD3, CDC123, CYRIB, SDHC, TATDN3, GORASP2, ZMAT3, MINK1, NCBP2, DAAM1, MOB1A, ZNF850, TRAPPC10, FRK, LYSMD3, UBE2D3, ZNF90, ZWILCH, AGO4, CCNG2, HEATR5A, ELAVL1, DCAF6, EIF4G2, MOAP1, PAPOLA, UBE2L6, GDE1, MEF2A, RPS10, THRA, EHD4, PPFIA2, MFAP1, ARHGAP15, CKAP2, EXOC1, NANP, SRSF1, GOLPH3, SRRT, RAB2A, VPS54
Column: 41416_2026_3521_MOESM2_ESM.xlsx-hsa-miR-1246-Gen

Genes (340): BMI1, DSCAM, JAK1, HECTD1, DHX38, ATP6V1D, BLTP1, MDN1, AFF4, HNRNPR, API5, ZMAT2, MAP4, INTS6, WASF2, ITPRIPL2, KLHL20, ATMIN, SPRED1, TAOK1, YWHAH, MAVS, ITPRID2, HCFC1, JADE3, C21orf91, C20orf144, KANSL1, RBM12, RBM39, BEND3, FAT3, CISD1, CDC37L1, PPP1R3B, SMG7, SYDE2, EIF1B, ANLN, IRS1, S1PR3, RNF139, ZYG11B, PTPRF, PCNX1, AP4B1, BRIP1, TIMM29, GPR26, PI4K2A, ZNF609, MAP3K1, ADK, SCYL1, FASN, PSD4, RNF19B, DDTL, GLRA2, RACK1, USP9X, KPNA1, RIMOC1, TMED3, SPART, ALG1, ZNF25, SCARF1, GABARAPL2, SYTL1, OSBPL3, SHROOM4, TOMM20, OLA1, SNX27, REEP3, ZNF620, TMEM245, IPO7, AP3S1, CERS2, MEF2D, ZNF329, ZBED6, DENND5B, SURF4, FAM110A, RBMS1, POGK, IGF2, NUCKS1, SF3B1, JUP, FGF9, NEB, ATP6V0A1, UBN2, ZNF740, STK31, ROCK1, NTMT1, DYNC1H1, UBXN2A, PDS5A, NCBP3, SREK1IP1, CREB3L2, WDR41, ERBIN, DMXL2, IPO9, NOP58, ZIC4, CASK, APLN, CFAP65, XPO7, SLC25A30, FBXW7, MKNK1, SIRAL2, CLPP, NDNF, LIX1L, CTNNB1, CDC20, PURB, RASA2, MCU, HOOK3, NCOA4, RLIM, TBC1D9B, RAB10, VHL, ATP2C1, SYNPO2L, ZNF70, TBL1X, OCIAD1, MAP3K2, MOGS, ANKRD17, LIN54, CLTC, QPCTL, DCPH1, TRIO, DUSP2, XIAP, ACADSB, TTC22, UBQLN1, CNKSR3, SLC2A6, MED29, MSH6, LRATD2, THBS1, SRSF10, PPIC, ENC1, RWDD1, PPP4R2, ZZZ3, NMRK1, SEC62, MCPH1, RRM1, ZRANB3, AKNA, MSRB3, SRSF3, PAPOLA, PDCD11, EMC4, PPP1R10, PRPF40A, KIF16B, FN3KRP, WNK1, MTX3, VAT1L, TOP2A, VPS36, VPS41, SMIM12, FAHD1, DNAAF10, ZNF703, HCN1, IRX3, SMARCC1, LMOD3, SAE1, TRIM56, ATP5F1A, ICA1L, HIF1A, ARHGAP35, DIAPH1, GAS2L3, NEDD9, KDM5A, PACS1, SLC39A11, CD300LG, RAB18, SRGAP2, IARS2, FAM234B, NELL2, JPH1, DDAH1, BANK1, CCNT1, FANCI, DST, GRK4, HUWE1, ZBTB10, RNF138, PRKAA1, ABHD17B, CADM2, SRM, IFNLR1, WDR59, OS9, FRK, HMGB3, TRIP4, BZW1, TMEM131, SESN3, STRAP, CEBPZ, SETX, POMK, TIAL1, CUL2, STS, ENO1, PAQR7, RHOT1, PLAA, RMDN1, DHX33, ELF1, SOD2, BCKDK, BCL6, HSPA9, TMED4, FCHSD2, RAB4B, ANKRD50, INO80B, INAFM2, DCN, UEVLD, ANKIB1, HACL2, WDFY3, TRAF3IP2, TXN, ANKMY2, CPNE8, SEC31A, COPS2, CAPZA1, MARCKS, ORAI2, PPP6C, TIMELESS, MAN1A2, ZNF677, PLAAT3, SEC63, NUP88, MTMR3, MTMR4, MACC1, ZNF280D, PGAP1, DFFA, ACSS2, PEX13, NCOA3, SRGAP1, TEX261, PDXP, CCDC69, GNAT1, RPL32, TSLIG3A, PTEN, LSP1, SF3A1, E2F3, CSNK2A1, PTPN4, BACE2, MLF2, PPWD1, RACGAP1, LGR4, C6orf89, TMEM168, ZDHHC21, PFKL, SMU1, FEM1C, CA5B, HNRNPH2, YAP1, AHCYL1, ALMS1, MAP4K5, ZNF786, TFDP2, CRCP, NAMPT, USP8, GTF2A1, TAGLN2, PHF14, MYC, GLP2R, OSBPL1A, ZDHHC17, TOP1, KLHDC10, KREMEN1, FEM1B, CCS, WDR37, NEURL1B, SRSF1, SLC25A3
Column: 41416_2026_3521_MOESM2_ESM.xlsx-hsa-miR-4662a-5p-Gen

Genes (65): SORBS2, PRKCH, SDR9C7, AGTPBP1, STX1B, AHCY, ABCC12, SOD2, GEM, CRCP, TGFBR3, MTCL3, ZZZ3, RBM43, BCL2L1, SPARC, CCDC71L, TSPAN6, APBB2, ANGEL2, IFNLR1, TMEM239, RREB1, ARHGAP11A, TNC, GPS1, FBXW8, HBEGF, ACTR2, TRAF2, CAB39, CRAMP1, THOC5, CYP3A5, RIMS4, ANKMY1, KHNYN, CHCHD4, TGFB2, SCD, DNAJC10, ARFGEF1, HMX1, STRN, AGO2, WIPF2, RCC2, SLIT3, PRKAA1, ZNF486, C2orf72, RIOK3, CACNG8, EFNA3, ARL5A, PRKD2, TRNP1, RAF1, TMEM126B, KCNJ6, TFAM, TMEM65, ACACA, CLPP, FADS6
Column: 41416_2026_3521_MOESM2_ESM.xlsx-hsa-miR-3690-Gen

Genes (428): MED28, KDM4A, FBXL16, NCOR2, SV2B, HUWE1, DDX3X, USH1G, NOP9, VMA12, BSN, ABAT, AKT1, MRPS17, ATP1A1, NCBP3, LDLR, SERINC5, ANKRD39, AQP4, FN3K, PLPP3, SCN1A, SRGAP1, PRMT5, HIPK1, BABAM1, DTNA, TAF10, SNRNP200, PDS5A, FAM199X, VASN, PITPNC1, SLC38A2, NFIC, VAPB, C6orf62, MANEA, ZWILCH, KIF13A, SMARCA1, BCL9L, EP300, RBM33, SCAMP3, PALM2AKAP2, LTA4H, TMTC4, NPM1, SELENOS, NRN1, DICER1, MT-CO1, TMEM9, FLAD1, NCOR1, MGA, NXF1, GSPT1, RALGAPB, PABPC3, CDH18, KIF3B, TM9SF4, CADM4, SPAG9, NDRG1, AMMECR1L, WASL, NCOA1, TNFAIP2, SMARCA2, GRIN2B, BANP, CCKBR, MT-ND5, CHTF8, H3C11, ABCF2, SRC, BCL2, LRRC4C, CAND1, PLP2, ZDHHC17, ZBTB20, BCL2L1, LRRC8A, PRPF8, GPN3, KCTD16, ARL8B, TASOR2, KPNB1, OGT, PHC3, PTPRK, MAP1LC3B, SF1, SCOC, CPLX2, BPTF, PCNX1, ARHGDIA, APPBP2, CRY2, BIVM, PPIB, EVL, OPRD1, SKI, CEMIP2, RAI1, GATA3, KLF12, LRFN5, RAB2A, ZBTB11, DESI1, SIK1, GNL3L, PLAGL2, PTPA, BRINP1, SMG7, TOP2B, AUP1, CUEDC2, PFKM, KAT6A, SENP6, TXNL1, FGD4, TAF9B, PPIG, TNRC6B, NPTX1, PCM1, CBX8, GTF3C1, THOC2, PWWP2A, ADSS2, SAMD1, VMP1, QKI, AP2M1, ARPC4-TTLL3, SURF6, AKT2, HIRA, AMPD2, LIFR, UGCG, PPP1R3F, SBNO2, BCL6, POLR1A, DPYD, CSF1, WNK1, EDIL3, CEBPZ, TMED8, ETS2, SOX7, FHIP1B, INPP5F, PSMC5, LMBRD2, LSM14A, TMEM209, KPNA4, ATF2, UBAP2, SMARCD2, CDYL, TJP3, FIBP, EEF1AKMT4-ECE2, DTL, TMSB4X, ABHD4, YWHAG, RSBN1L, JAG1, DSG1, NKRF, FOXM1, CHST3, CBX2, DGKB, UNC13A, TACO1, XPOT, DENND4B, SLC7A5, TNRC6C, RER1, SCYL2, GLCCI1, ZSCAN25, ANKRD52, ZNF275, TULP4, RTTN, AKAP1, THBS2, HLTF, SRD5A1, KIAA2013, EYA3, PRKCSH, DHCR24, CEP170B, ADNP2, STAM, APBB2, TSC2, TNS2, ORC5, PUS7, ZBTB24, IFT172, SHANK3, EPRS1, SND1, SPIN1, F8, ASIC1, ARHGAP31, NSD1, RNF214, ADAM23, CSTPP1, CAMK2G, POM121C, PACS1, DDB1, ATP1A3, NFATC2, GOLPH3, FAM193B, CCND1, USP14, MAPK6, ASAP1, MAP1A, INPPL1, DYNC1H1, DBNDD2, TRAF6, UBE4A, RPTOR, MKRN2, PDGFB, MTF1, SUZ12, LIMK1, PLN, IFFO2, HTT, CCNI, MRPS22, PPP1R13L, ATP13A2, FSCN1, STEAP3, CNBP, GRM1, CLSTN2, HERC2, ELF1, BIN3, EIF2B3, RC3H2, PCBP2, GAPVD1, ZMIZ1, FGF13, TOMM70, CAMK1D, ACACA, GPRASP1, NDUFA9, AMBRA1, IPO7, ERBB4, VTI1B, FARSA, MYT1L, OSBPL11, RPS17, DIAPH1, BLTP1, DAPK1, BHLHE40, CIT, PHYHIPL, ZNF236, PPP2R5C, NUP188, GAS1, GET1, LGALSL, ZZZ3, SCN3A, UBQLN1, ZCCHC12, TPP1, TOB2, PLEKHB1, COL6A2, CARM1, ESR1, ZNF711, IRF2BP2, NDN, PTPRB, GREB1, RASSF8, GNB1, HSD17B8, PAFAH1B1, PPT2, R3HDM2, PDHA1, MAN1A2, GRIN2A, PRKCI, NCAPD3, BIVM-ERCC5, PSMA2, GPRIN1, SOCS4, ZFPM2, IQSEC1, LARP4B, PSMA4, USP33, PTPN13, GSK3A, CDK12, STT3A, LBR, PRKCB, RNF26, SLAIN2, TNXB, GRB2, SRPK2, CHD2, KLC2, MFSD6, EXOSC9, YWHAE, C22orf39, PEAK3, ECE2, EZR, CCDC88A, XPO5, NIPSNAP1, C6orf132, TRPC4AP, STK26, PTAR1, ATXN2L, DERPC, PRXL2A, RFC1, TUBB, TET3, NYAP2, PINX1, RTN3, RPRD2, DNAJC14, RBBP7, GPR26, ARPC4, ZNF362, TNPO2, HAMP, DCP1B, PCBP1, SLC7A6, P4HB, AGO2, TNFRSF13C, PAQR8, MYC, IQSEC2, ADCY6, ZNF292, MTHFD1, SEPTIN3, INTS14, KDM6A, NARS2, FBXO28, SRRM2, PADI2, ACSF2, RABL3, ABCC5, ARID1B, PCNX3, PELP1, VPS13A, ATF6B, AGAP1, PKM, PRR12, HEATR5A, NEMP1, TRRAP, PLP1, LRRC57, CPOX, CALM1, XPO6, INTS1, TRAPPC1, EIF1, GABRB1, PPP6R1
Column: 41416_2026_3521_MOESM2_ESM.xlsx-hsa-miR-184-Gen

Genes (1015): MEF2A, EML3, ALDH1B1, ACTN1, SERPINH1, AP1AR, EIF4A2, COPG1, SLC39A6, LMTK2, DUSP1, HHLA2, CNNM2, GABRA4, CTSC, PPM1D, IFIT3, CCT5, ZC3H14, PIP4K2B, SHC1, PALM2AKAP2, HNRNPM, TUT7, EAPP, HIF1AN, HS3ST2, PPIA, ALAS1, SLC35F5, EIF1, HMGXB4, CNTNAP2, UBR4, ITPR2, TMEM200C, EMP1, FOSB, GAPDH, VPS9D1, LARP4, THNSL2, U2AF2, CXCL5, TGFBR1, ACTR5, ANKHD1, TCF12, GNAI3, H2AC8, IL1A, ALG13, CHEK1, TCP1, RBM22, MT-ND6, MAFF, ANKHD1-EIF4EBP3, H2BC8, SMAD2, NAV2, SCG5, ZBTB20, FPGS, IGFN1, SMARCD1, TRIM28, MAN1A2, ETF1, RPS2, DYNC1H1, SMARCC1, PHLDA3, EPHA2, KHSRP, GLS, SETX, YAP1, SEC22C, ACTR3, KDM2A, EIF4G2, CAMSAP3, PRICKLE1, TANC2, AKAP12, PCNX3, LCOR, JAM3, STAG1, AFTPH, PHF23, PABPC1, PNPLA6, MDK, FNIP1, MYH9, DYRK2, BIRC5, MPRIP, RNF181, IGF2BP1, GATAD2B, PPP1CB, MSMO1, ETV3, SCN8A, FHL1, ENAH, OLR1, MBD4, RAB11FIP5, RPL9, SBNO1, DHFR, DSCAM, NFE2L1, CNOT1, LRP1B, EIPR1, TTPA, SCNM1, PGAM1, APP, RYR2, REXO1, PAK5, MRPL15, ARID3A, SECISBP2L, ABHD4, RPL14, H2BC5, ANKAR, SAMD4B, CNOT6L, CPNE1, LRPPRC, PLEKHA3, MED13, EEF2, MCM3, TMF1, ZNF316, ZMIZ1, ZFP36L1, B2M, TMEM94, CIC, ARID1B, KMT2D, TAB3, WIPF2, TSLIG3A, HNRNPUL2, RPL4, SCIN, PID1, RNF220, PARP1, OGG1, EPCAM, SLC7A1, SERPINB2, GET4, LRRC8A, PWWP2B, CHST15, FLII, PRC1, AHSA1, SYCE2, TMEM178B, HSPH1, ZMYM2, TMEM158, CLTA, HSPA5, SLC4A10, MMP9, BANK1, MT-ND1, ADGRL2, ATPAF1, BASP1, MTURN, FOXM1, KLHL21, ACSL3, NOL4L, XAB2, ITGA5, SMG1, ZFX, CDK6, SSH1, PIK3IP1, PLK2, MACF1, TM4SF1, GRK6, GOLGA5, RAB11A, DIAPH1, SRP68, TMX2, TMEM140, KLHL9, SPP1, KMT2C, FSCN1, HSBP1, FMC1-LUC7L2, PRG2, DGKD, ZNFX1, KLK4, OVCH2, KCMF1, WTAP, MECP2, SHPK, TTC39A, ATP11B, FMN2, MED28, TCF3, DYNC1I1, PHF6, XRCC3, ARID1A, ELF3, KDM3A, RNF115, ABCA1, MARCKS, MRPS23, ATP2A2, RAP1B, DLST, RGMA, NECTIN3, IPO7, SLC39A14, RNF141, POMZP3, MT-CO2, ACTG1, VSIR, CTAGE6, RAB11FIP2, ENKD1, OR1A1, CXCL8, ACTR2, SPINT2, SOCS6, DYRK1A, PKP4, EXO1, PARM1, TGM2, MTF2, UBE2R2, CLTC, NACA2, ELAVL3, PDIA6, H3C4, ADGRL1, MDM2, CAD, H1-2, AMT, TTC19, ARL4C, ZNF563, CXCL16, CTDSPL, CAPNS1, TRUB1, CADPS2, ENO2, CCND1, ZDHHC8, INO80, TET3, DAZAP1, PLD2, TUBA1A, CHD8, TATDN2, PPL, FOSL2, ICAM5, ZNF367, CDK2, CALM1, SELENOS, TBL1X, ULK1, GIGYF2, BAHD1, LRRC8B, ACTR1B, KRT222, MED26, HERPUD1, INSIG1, PHKA2, TEX264, DPP3, COL4A1, LRRC18, MAGT1, LNPEP, CMAS, PCCB, ATP5F1A, FRYL, NUFIP2, USP15, APC, SMARCA2, CYP1B1, DOCK1, LAMTOR2, ALKBH5, TPX2, TPD52L2, ALG3, ZMAT3, NR1D2, COPA, CD207, GPR107, SAMD4A, GAPT, ATP1B1, INTS1, HUWE1, H4C3, CEP120, FAM91A1, SDC4, QARS1, PRPF40A, CLSTN1, SYNCRIP, KCNK10, LRRC41, ASB6, CXCL3, KRT73, VSTM2L, NR6A1, SP1, CNN3, SLC52A1, ATG4D, LEMD3, RPLP1, ENTPD7, TRIM3, SERTAD2, TNRC6B, KAT8, TNPO2, DGCR8, PDCD7, CDYL2, SH3RF1, ROGDI, DMXL1, ZNF223, ESCO1, RUFY2, COL4A2, B4GALNT1, SLC5A6, LINGO2, EIF4A3, PANK2, DKK3, DYNLT1, TXN, NPDC1, SPSB1, NIPBL, SAFB2, PIGK, RNF145, BCAR3, MBNL1, PRLR, FOXJ3, HOXA1, SPTBN1, SMOX, CLK2, IL13RA1, CDC20, THRAP3, CTSL, CC2D1B, DESI2, DENND4C, IL7R, ABLIM1, LBR, ATRNL1, H3-5, BCAM, MLEC, DVL1, GPR148, NIN, TFIP11, SGSM2, KDM5A, FAM171A2, BUB1, VCPKMT, MGAT2, SYT7, TAF2, AQP9, POLR3D, HIPK3, TUBB, PACS1, CKB, ANKRD50, CHAC2, KRTAP10-11, STX12, RASGRP3, PLCB4, VTI1A, CXXC1, JPH4, FZD8, PKN2, GNB3, YBX3, CLDN12, XPO1, SUPT16H, KLHL6, TXNDC17, DCP1A, PRKACB, GRHL1, LUC7L2, AHNAK2, H2BC7, NTSR1, PODXL, UBAP2L, OTUD5, PTPRK, STK40, EGR1, ACVR1, COPS7B, PTPRS, FAM8A1, BSDC1, HSP90B1, SLC25A32, SELENOO, UBL7, GALM, TRAK1, GRB2, CNOT4, KIF3B, ARHGAP35, FBXW11, KIAA0586, CD99L2, CIAO2B, ATP5F1B, MCM3AP, PLA2G4F, SLC20A1, POMK, PLCB1, PSMD1, H2BC18, EGR2, CARF, NACC1, DNAJB8, SLC37A4, PPP3CA, PAPLN, TXNRD1, CA2, NFATC3, VAPB, RBMXL2, POLR2A, SPEN, DUSP8, CACTIN, TRIB2, MTARC2, STAM2, CRIM1, METAP2, GSK3A, CCR7, MN1, RNF31, CLPTM1, HID1, LRRN1, RCAN3, BCL9L, PSMD13, ORMDL3, HNRNPH1, SNCG, CALM2, RNF7, XRCC6, USP5, LASP1, LMNA, LILRB3, PRRC2C, RBM17, SLC29A4, RAB7A, TAPT1, DDHD2, RRAGD, ADAM17, SNX1, BMP1, ZBTB16, CSNK1E, TUFM, KLF7, PSMB3, NRAS, FLNA, GABARAPL1, PAPOLG, SNCA, GTF3C1, VAC14, MTA2, VCPIP1, SEC24C, VLDLR, C7orf57, TBCB, WDR3, FBXO3, MGAT1, POLG, RNF144B, BUD23, WDR6, ANKRD33B, RNF213, FUBP1, CPEB4, ZNF331, ALPP, KCNT1, GALNT2, LMOD3, ST6GALNAC4, CYP27A1, MTHFD2L, NTRK3, TRIM71, SON, ITPR3, GANAB, SOWAHC, ADD3, MSL1, USP47, MYO9A, DCBLD2, DOT1L, MAP4K3, DAZAP2, HNRNPA1, ATG2A, FOXE3, MLF2, IRS2, OTUD4, SMARCA4, ETV1, RAB35, RAVER2, EIF5, TAF5L, HNRNPL, SLC35B3, IDE, ETFA, TLN2, NUCLEOLIN, FARSB, VPS13C, ABHD15, ZNF425, OAT, FTL, ATP6V1C1, BRWD3, GRIN2B, VPS11, PFN1, HSP90AA1, DIP2B, TAMALIN, NLRP1, PGAM5, MTUS1, CCDC9B, TLE1, PKM, PTBP1, TMEM11, BRSK1, CEP19, PHLDB1, NCAM1, PRKAA1, CXCL2, WDR48, MSTN, MRPS9, NMRK1, EIF4B, SMC4, SF3B4, INPPL1, RETREG2, DHX38, BICC1, SMARCA5, SUN2, DDR1, ADAM10, WNK1, CTDSP2, SLC38A7, ESRP1, IGF1R, MYCBP2, TENT4A, RGL1, ARPC5, UBE3C, NKX2-3, PATL1, NDUFS2, PNMA1, HERC3, ATP8A2, KPNA4, PAN3, H3C13, UHMK1, EHBP1L1, TTC17, MRPS25, HNRNPC, PCNT, CLUH, VCAN, PIEZO1, ABL2, SEC63, GPRC5B, GOLGA3, CDK2AP1, TUBA1C, ZFP14, OLFM2, SYNPO, TUBB4A, ADCY1, SRRT, ERBIN, SLC35F2, MYCBP, SRC, TNKS, KLHDC7B, SPINT1, NRCAM, N4BP2, GNB1, URGCP-MRPS24, GAA, EIF4EBP2, FZD5, PRPH, MLXIP, KIAA1217, FAT1, SHMT2, RTN4RL2, FBXO40, RTF1, MCL1, AATF, KCNJ2, BAZ2A, EIF2A, TSPYL4, UBE2U, LNPK, KDM3B, DTL, DAAM2, CSF1R, HSH2D, FANCC, ZDHHC18, CD4, OSBPL6, TBC1D2B, RMND5A, KLHDC7A, LMBRD2, ISG20L2, SAP18, AK2, PCF11, CD6, IL17RB, HOOK1, EPAS1, EDC3, AZGP1, NEMP1, NUBPL, NOX4, EHD3, SCD, PANK3, CCNT2, MINK1, BCL7B, PMAIP1, CLDN1, JMJD1C, GNG3, SMPDL3B, TRRAP, TAOK1, RPS28, EPDR1, PPP4R3B, MEF2D, STRAP, HK1, UBE2Q1, SRPRA, ITCH, ALKBH1, PC, SLC26A2, ATP9A, TRIB1, PPP1R8, HNRNPA2B1, IDI1, ESPL1, THSD7A, XPO6, ADM, SMARCD2, SPAG9, UQCC1, ODC1, SPOCK2, MAGEE1, FIG4, PA2G4, MARCKSL1, ARHGAP32, ATM, RHOB, EVI5, AQP5, CLDN11, SLC50A1, CIAO2A, RAPH1, PPP2R1A, CPSF1, RAC1, MAFB, PLAU, LHFPL2, TSPYL2, ZNF629, AGO2, PTEN, CHSY1, GRK2, USP12, TUBB6, HR, FOXO3, HTT, JUND, RPL37A, BMP2, FMR1, ILF3, TOPORS, CSTB, ATG2B, DENND2B, TCF4, PPP2R2D, MMP14, TIMM10B, YOD1, KDM6B, MBD5, CDC50A, LSM4, NOC2L, NOP14, PDP1, ZNF786, PRR5-ARHGAP8, TNPO1, CALML6, STRN4, IQGAP1, TMEM88, DKC1, DDX39A, AASS, VAT1L, ENC1, UBE2H, CTNNBL1, ID3, RPL18A, ETV6, RCC2, TCF7, SPRY4, MISP, RPL22L1, GGCX, ATP5MC3, NDEL1, EDF1, PPM1A, LSS, PIM3, TRPS1, H2AZ1, SPR, MIDN, SBNO2, ANAPC2, SLFN11, FCHO2, ABCA2, CNRIP1, PLCG2, F9, RHOF, ACLY, ST3GAL2, STARD7, AP1G2, CDCP1, DNAJB5, HOXB6, RGPD1, FN1, TM9SF3, SF3B3, TIPARP, HMGB2, HOXD1, MT-CO3, TNIK, YWHAH, OTUD7B, SAR1A, NLRP2, HOXC13, TUBB4B, FLRT3, TRAK2, PDLIM2, MAP3K8, TBX15, CGN, KLF3, IMP4, CDK16, TXNIP, PTPRF, TUBB2B, GDF2, LRRC4, TUBGCP4, PPIB, CBS, USP32, AJUBA, FGFR3, SIK3, AMOTL2, TNN, ZNF875, MTSS2, GINS2, KCTD10, THBS1, TRAM1, ADRB1, PTMA, PHF19, HIPK1, LRP12, MADD, GMPS, LIPI, HSPG2, SLC7A5, ZCCHC14, ZMAT2, RPS10, RPL37, H2BC4, PSMD12, TOMM70, CLSTN3, WDR43, SPCS1, MFN2, HECTD1, KLHL42, ITGB4, BIRC6, ADGRE5, NHEJ1, FAM111A, METTL24, CYP27B1, RIMKLA, TPT1, KPNB1, PLK3, SRSF2, HOXA3, STING1, MRPL52, FOXO3B, SMIM15, NDUFB8, AHNAK, ITGA3, LATS2, RASSF4, UBTF, RNF214, MTOR, IFFO2, MTM1, ESYT2, ZXDC, EXOC4, PLEKHA8, MYL7, MTMR3, NRGN, SH2D4A, SORL1, TMEM127, HNRNPDL, RPL19, KBTBD8, CSNK2A1, LRRC7, ADGRL3, TARBP2, SFPQ, MICALL1, SETD5, MAP2K3, ZNF609, VKORC1L1, SART1, ARHGAP33, TBC1D22B, CTC1, GPR108, HIC1, MAGI1, SORBS1, CDK3, PDE7B
Column: 41416_2026_3521_MOESM2_ESM.xlsx-hsa-miR-99b-5p-Gen

Genes (53): MRPS10, ADAMTS17, IP6K1, PXMP4, RPF2, PARP2, ADH5, COL9A2, SEC22C, TERF2, UGDH, H2AX, FOXL2NB, ZNF331, MXRA7, ABCF3, FUS, C6orf141, ZNF716, GUF1, COX18, ANGPT4, MARCHF6, ZNF43, PDF, SGSM2, CNBP, SACK1F, TIMM29, CCNB1IP1, GAPVD1, NOCT, AKR7A2, GEMIN6, TUFT1, CLPB, SMTNL2, TNFRSF13C, SPRYD4, MCM10, TMEM33, ACTB, ZNF555, STMP1, IFNAR2, SYDE2, PARD6B, NXN, PLA2G2C, IRAK2, TACO1, NAA30, BCAS4
Column: 41416_2026_3521_MOESM2_ESM.xlsx-hsa-miR-6510-3p-Gen

Paper: PMC13675211 (part 3 of 4)
